Paper: PMC7997000 (part 2 of 4)
Source: Rummagene, which extracts columns of genes from supplementary tables. Genes are given as human symbols even where the study used another organism, and not in the table's order.

Column: pgen.1009427.s011.xlsx-Ovary-Gene
Caption: SNP-TF-Gene interaction triplets in each tissue.(XLSX)  Click here for additional data file
Genes (293): CNOT12, NLRP14, POLD3, CARHSP1, IER3, RAB17, GGA3, ZNF707, MRPL11, ATP5MK, NR2C2AP, OIP5, TRAPPC9, MAP3K12, NFASC, SPCS2, ZNF703, HSPA6, CTDNEP1, RPUSD1, NFATC2IP, SLX9, RPS6KA2, CCL21, UBA7, SHC3, VPS26C, AFTPH, VAMP3, SNX30, PARK7, VASP, LARS2, HMG20B, PAG1, AFAP1L1, HK2, TBCEL, BACE2, NUDT16L1, ZNF623, CA11, OSBPL3, CHRNB1, SCUBE1, LRPAP1, DHODH, ARF4, ZNF548, SYTL2, CHKB, THRA, LRP4, CCDC183, SCUBE3, LAPTM4A, APOBEC3D, MVP, GGT5, TCOF1, SPTLC1, TIAM1, TBC1D22B, SCAMP5, TBXA2R, RPLP1, PPT2, SIK2, HMGA1, DHH, ARL5B, HAMP, TCF7L2, YBEY, FOXS1, MRPL23, TRERF1, MYO1F, TM9SF4, ZNF516, RAC1, IRF8, RAB11FIP1, SNX21, BCL6B, ARC, PMEL, CYB561D1, CFAP100, GPX3, NOX5, DISP3, HLA-C, SEPTIN7, GPATCH3, CYP2W1, RBP5, POLR2L, WNT6, SNED1, DLST, MCOLN1, LGALS3, COLGALT1, OLFML2B, FKBP2, MLPH, SEMA4B, UBXN7, COPZ2, SAMD10, ITGA6, RAC3, LSM2, PAXBP1, CCSER1, METTL23, NCS1, LIN54, FAM124B, SGF29, ST6GAL1, BTN2A1, TOB1, RAPGEF1, CYBA, MAPK4, YBX2, PTMS, BIK, HLA-E, SNAP25, OLFML2A, TPSG1, CBS, ZNF665, CHGB, SLC43A2, ELOVL3, GAA, VWF, LAMA2, ENPP2, JARID2, NUP50, FAM204A, EGFR, RNF138, SLC24A3, ABCB6, DCAF8, TAF2, SLC35C1, ANKRD11, PGF, AFAP1L2, PARP12, RAB13, KIF1B, NPTX2, PELI2, TRPM3, DMC1, CD74, JRKL, GPATCH1, CNOT9, AQP4, ASB7, ENOPH1, H3-3A, AOX1, DHCR7, EPS15L1, TMEM204, PGAP2, TONSL, GID4, NDFIP2, DUSP6, FAM234A, DYNLRB1, MAB21L1, LGR6, DOHH, TWF2, NME6, ZNF106, NCDN, CYTH3, ERCC8, SNX25, PTPRS, AKAP8, ASXL2, ASL, CTNNAL1, MBTPS1, MFAP3, ATP2A3, CENPN, ADCY4, GTF2IRD2B, CD14, MRPL52, RIPOR3, PPA1, ATP9B, CSK, HIGD2A, SMARCD3, RTKN2, WDR20, CAPN12, NDC80, ARHGAP9, MAP1S, TNFAIP2, TMEM44, ASAP3, CD63, RGS19, WDR4, CHAF1A, ZNF160, CD93, CHST8, NMUR1, DRC5, HFM1, LRRC3, IFI16, TSPAN15, RILP, GTF3C4, UPF2, PRPF6, MTUS1, CLSTN2, PTCH1, MTERF4, ADAM23, UBE2T, GPI, IK, WNK4, COL18A1, ZNF98, RSPH1, H3C4, FTL, SNF8, MEN1, WDR93, ZNF561, SCYL3, TRIM25, NDUFA10, IAH1, RPS10, ELP6, SLC45A4, EDEM1, PTPN6, PPP1R3C, RAMP1, FBXO21, MTSS2, SPMAP2L, PNPO, MYPOP, HERC1, RNF24, MVD, TMEM176B, MICB, CDKL3, HPN, VAV2, SRSF3, CHCHD6, SLC5A2, ELAVL1, TCF3, TFCP2, TST, GARIN5A, LOX, TNFRSF1A, GPR146, FGF20, TAOK2, ARHGAP17

Column: pgen.1009427.s011.xlsx-Breast_-_Mammary_Tissue-TF
Caption: SNP-TF-Gene interaction triplets in each tissue.(XLSX)  Click here for additional data file
Genes (143): RXRA, RBPJ, SOX9, ZBTB7B, MAFF, OTX1, EBF1, FOXJ2, ELK3, JUNB, YY1, DMRT3, E2F4, EPAS1, SREBF2, TCF12, FOXN1, FOSB, CREB1, FOXH1, CEBPD, SPI1, AR, HSF2, PITX1, RORB, TBX18, FOXP1, KLF4, PRDM1, MAF, HIF1A, NR4A1, SP4, NR2F6, REST, FOXJ3, DDIT3, E2F5, TFAP2C, NFIA, FLI1, MEF2A, TBP, HIC1, SP3, NFYB, RARA, FOSL2, CREM, HOXD1, ARNT, BACH1, ATF1, SRF, ERF, MECOM, ARID5B, GTF2I, GLIS1, PRRX1, ATF3, JUND, EBF3, ETS2, SP1, HOXA7, ELF5, GLI2, SREBF1, FOXF2, ELF2, STAT3, NFKB1, PARP1, POU2F1, GABPA, ELK1, ATF2, ELF1, NFIC, IRF3, STAT5A, ZNF423, EBF2, HMGA1, MTF1, ZNF219, NR2F2, RFX5, DLX5, E2F6, FOXF1, RELA, JUN, IRF2, THRA, HSF1, DLX3, MEOX1, FOS, TCF3, TCF4, FOXI1, MAZ, HES1, ESRRA, KLF15, ZNF148, MEF2D, CEBPA, RORA, NFE2L2, REL, FOXC1, BHLHE40, TFAP4, ETS1, ATF5, NFATC2, PPARA, HOXA6, STAT4, ERG, NFIL3, IRF1, IKZF2, AIRE, MAFK, EHF, TP53, ZEB1, TCF7L1, SIX4, EGR1, ARNT2, NFATC4, TRIM28, LMO2, NR3C1, PBX3, MITF, PKNOX2

Column: pgen.1009427.s011.xlsx-Breast_-_Mammary_Tissue-Gene
Caption: SNP-TF-Gene interaction triplets in each tissue.(XLSX)  Click here for additional data file
Genes (449): RPL7L1, SMG6, NFASC, NR2F2, POFUT2, KATNBL1, BTN1A1, DUSP8, C2, JUNB, SCAMP4, HLCS, RAB3D, MAX, GNL1, RCAN2, SDE2, NDUFB9, CAPG, HLA-DQA1, POLA2, SRM, FKBPL, TBC1D7, COX5A, CHGB, LMBR1, ZNF709, ATP6V1E2, SLC27A5, RAB3A, SURF1, TONSL, GDPGP1, LIPA, STXBP6, RNF152, IGFL4, PDPK1, WDR83, NPAS2, LYST, ESRRA, PPP1R16A, MRPS18B, BRINP2, DFFA, CD274, CLIC1, SNAP25, DUSP1, RGS10, DAB1, MX1, PLCG2, PXK, AFF4, CEP135, ZNF175, CDK6, ZSWIM1, OCEL1, TCP1, SSR1, ATIC, C2CD4A, IL32, CCDC9, RWDD2A, LYPLA2, CLIP2, KIF5B, PATL1, CCDC57, SLC35E2B, GGPS1, OTULIN, NPTX1, EEF2KMT, ZBTB3, ATP2B4, ELMOD3, DAPK3, WDR46, PIGO, MICOS10, GADD45A, ZCCHC10, SRSF9, NOCT, CORIN, NEDD1, FBRS, LRRC10B, LINS1, APBA1, ATP8B1, PCSK4, CNRIP1, UACA, ANKH, TUBA1A, KLHDC8B, ADAM23, HERPUD2, B3GNT3, PAOX, SLC27A4, CD2AP, ESPL1, MPDU1, SPSB2, TBC1D13, ADCK1, POLR3E, KCTD5, DBT, TXN2, HLA-DMB, PRRT1, SLC2A14, THEM4, TSC22D4, MC1R, LRRK1, TGM2, RPTOR, AHCTF1, DDX19B, IFIT5, FAR1, BTN3A1, ZDHHC4, PASK, ANKRD31, EHD4, POLR3H, RASA2, ARHGAP29, DYNC2I2, ACAP2, KLK2, KIF3A, ZBTB25, VARS1, SLC29A1, KIF23, ATXN1, SLC9C1, IVD, ALDH1L2, RSPH3, UQCR11, EIF4G1, ENTREP3, PRTFDC1, LMOD1, RCN3, TMEM150A, GEM, MFHAS1, DOLK, DGKE, IFIT2, VMAC, NMT1, PFAS, VPS33B, TNFRSF10C, AKR1A1, GCAT, VPS4B, CARD8, HSPH1, MARK4, GPT, TRIP11, FLOT1, LIF, RASGRF1, FBXO27, FKBP1A, DYNC1I2, A3GALT2, SLC23A3, DHCR7, RNF5, NKX3-1, HLA-E, HLA-DMA, RPS16, HIF1AN, SERPINB1, NDUFS8, FLCN, BTN2A1, HLA-B, OGA, OAZ1, HLA-DPB1, UCK1, MRPS23, DCTN4, HSD17B2, PRDX3, ALDH6A1, ALG14, KHSRP, UFSP1, RASAL2, CSTF1, RNF224, ZNF785, TMEM147, NFKB2, APOBEC3D, SNX11, SAMD3, SAMD10, SLC66A1, POU6F1, CDKN1B, RER1, TAP2, IFIT1, TAP1, HNRNPA3, PSMB5, CHCHD5, SLC25A38, RIMKLB, MICB, YIF1A, KDM6B, RBMS3, GPCPD1, ADAMTSL3, SWAP70, KRABD3, LHPP, MKNK2, ZSCAN9, ABCF1, RPAIN, WFDC5, NUDT18, CLPTM1L, ZNF551, UGGT1, SNW1, ZNF219, ZNF771, PLAT, AGPAT1, DIDO1, DRG2, MAPK8IP2, NUDT13, NARS1, CPEB4, QTGAL, MRPL4, METTL4, ISG15, PXMP4, DUSP5, FCGRT, CLCN6, CYP1B1, DUOXA2, RTN4IP1, FBXL4, REXO4, LRRC59, KPNA3, DECR2, GYS1, MAK, SERINC5, MMP10, POLR1B, KCTD2, CCAR2, CNOT11, PRDX2, OXSR1, PTGR2, FOSB, PDCD6, UBTF, EIF5, ING4, UBIAD1, ZNF616, NPRL3, OTUB2, TPM4, RHEB, JUP, PPM1H, TEX38, MAP3K3, PDXK, UBA2, AACS, TRAF7, SLN, CCDC3, RMND5B, ECH1, DYRK3, LRRC41, HLTF, ATAT1, TFPI2, NT5C, SRSF3, TMEM143, CYTH1, CEP170, CPTP, QRSL1, SIK1, JARID2, GMCL1, STOML2, ASB13, G6PC3, GALK2, XPR1, CHCHD1, LHFPL6, PAPPA, PBX3, KDM4D, COXFA4L2, CCNE2, ANKRD29, MBD6, RHOD, ASPSCR1, TNFAIP1, APOM, ATP6V0E1, SLC30A1, CCND2, HSPBP1, NDUFA9, ZNF706, GMIP, PRRG2, NKD1, CNIH4, PSMB9, VEZT, KANSL2, KREMEN2, POLR2E, CYLD, AP5S1, SUN1, CCNL1, KCNG3, ITSN2, ARHGAP22, UBE2J1, ZNF496, TIMM17A, SDHAF2, BCL2L11, ZBTB21, CPEB3, TMCO4, B4GALNT1, SGK1, SEPTIN1, CSNK1E, VSTM2L, GALM, MINPP1, OLFML2A, CDKAL1, BBS7, PER3, KNSTRN, NEIL3, SEC14L1, CCDC50, ANKHD1, SGPL1, CAPN10, CHST4, TMCO1, NFKBIL1, NUDCD3, KDM5A, CXCL10, CD69, PPP1R15B, RGL1, IER2, BET1L, PDF, IDI1, UBL5, URM1, ABLIM1, NCAPD3, IFIT3, TNFRSF21, SLC25A45, ATP1A3, CTTNBP2NL, DYNC2I1, VRK3, SDHB, SFN, TRIB2, GANAB, IFITM1, TNPO1, PRMT5, TXNRD2, PKP3, PIGF, MTF2, GATD1, POFUT1, NQO2, STAC2, TUBB4A, SEMA6D, RGS17, ANAPC15, MYO1D, UBL3, TPGS1, TRIM27, ZNF213, TMCC3, ZFP28, TRIP10, NR2F6, CTDSPL2, PCSK9, NFKBIZ, ASL, SMAD5, CCNF

Column: pgen.1009427.s011.xlsx-Brain_-_Cortex-TF
Caption: SNP-TF-Gene interaction triplets in each tissue.(XLSX)  Click here for additional data file
Genes (161): NFIA, HMGA1, TFAP2C, HMBOX1, KLF15, EGR1, LHX6, ELF4, SRF, SOX13, E2F4, HIF1A, SOX2, ETV6, NFATC3, PAX6, RFX2, SP3, BARX2, SATB1, ZNF263, EMX2, TEAD1, TP53, MEF2A, SREBF1, MXI1, ASCL1, MEF2D, RFX4, USF2, RXRA, GBX2, RBPJ, MXD4, IRF2, TCF3, PKNOX2, SOX8, TCF7L1, SOX15, ARX, ZBTB33, IRF3, MYB, NR2C2, ERF, PBX1, ZNF219, NFATC4, ATF7, DMRTA1, NKX2-2, DEAF1, EGR4, IKZF2, TBX15, GTF2A2, DMRT2, TFAP4, STAT2, ARNT, GABPA, EPAS1, FOXO1, RARB, DLX1, TP73, ATF6, NR2F1, REST, FOXJ3, E2F1, VSX1, TGIF1, NFIX, GLI2, ZNF423, PBX3, STAT5B, VDR, MEF2C, NR1H3, HNF4A, SOX21, MSX1, FOXP1, SP1, LHX2, GLI1, TCF12, STAT5A, NFE2L2, STAT3, POU3F2, HES1, AHRR, NHLH1, BRCA1, SOX9, ONECUT2, ATF4, PAX7, MECP2, ALX3, RREB1, RELA, E2F3, FOXF1, MITF, ZNF384, SOX4, THRB, NFE2L1, EGR3, TCF7L2, MAFG, ATF1, NFYA, FOSB, CBFB, FOS, NFKB2, EN2, ZBTB7B, MAX, BCL6, NFATC1, RFXANK, POU6F1, ZIC1, MEIS3, BDP1, PPARA, HLF, FOXO4, ZNF217, GLIS3, NKX3-1, ZIC2, NR1H2, DLX2, IRF7, EGR2, RARG, FOXJ1, MAZ, SOX10, TFEB, ELF2, BACH1, ELF1, TRIM28, MAFB, HSF1, POU3F3, CEBPB, NFE2, HBP1, ESR1, OTX1

Column: pgen.1009427.s011.xlsx-Brain_-_Cortex-Gene
Caption: SNP-TF-Gene interaction triplets in each tissue.(XLSX)  Click here for additional data file
Genes (1533): INSM2, CREBBP, FRMD8, KCNC4, DFFA, LMNTD1, FAT1, FAM169A, MAPK8, TCF20, PAK1IP1, PNPLA2, MRAP2, IQGAP1, TLE5, PSMA4, KIAA1958, ASAH2B, NIF3L1, LYNX1, RAB2B, TTC39C, RASL10B, SLC39A11, ARL9, RAB30, PRR18, TRIM21, SLC60A1, NBR1, ASXL3, PAK1, R3HDM2, DPP4, PCDHB14, FBXO30, GINM1, TRIM35, SF3B2, SLC39A3, GINS1, PTTG1IP, ADAMTSL1, TKFC, PSAT1, TBC1D24, KAT7, STK33, WHRN, AQP11, MAPK14, TADA2A, TRIM61, SNAI3, RBFOX1, PPP2R1B, FLVCR2, RALGPS2, PTDSS2, MDH2, RTN4RL1, TFB2M, MPZL3, SDF2L1, KLHL29, EPHX3, C1R, TTC7B, MAN2B1, QSOX2, SIPA1L3, EFNA5, FAM193B, PNO1, PPARA, ABCA7, PYCR3, IGSF3, SCARA3, ZNF554, FBLN1, SLIT1, PPP2R2B, CD44, SYNPR, POLN, ZNF544, AP3M2, ANKRD55, NSD2, CBX7, SVOP, GRIN1, MEX3A, GPRIN1, PATL2, KLHL10, CLK3, H4C16, ZDHHC17, CCNA1, ITGB1BP1, POU2AF3, AKR7A2, PSMA5, MED27, CHRNB1, IL13, INKA2, PLEC, SLC32A1, ING4, SLC50A1, EFNB3, TNFRSF21, PLA2G4C, RIMS3, COL5A2, EIF4E3, MYSM1, SPRYD7, ZNF519, PTPRE, ZNF551, MICAL2, ZNF517, TSPAN13, CLASP2, FBXO16, CPNE1, GALNT15, F2R, MRPL51, RAVER1, SLC17A5, POP7, FBXO25, SLC7A10, EIF2B1, FAM117B, CD33, MYLK, LGALS3BP, PDZRN3, EPB41L4B, SHOC2, KALRN, POLR2G, POLR3B, RNF185, TPD52L2, ANKHD1, YAP1, NAA38, ACP2, PTPMT1, RPS21, TMEM129, GDE1, MIS12, MTTP, SSH1, ST6GAL2, DCUN1D2, EGR3, ACP1, MCOLN1, ALS2, JADE2, LINS1, PPFIA3, SASS6, MRGPRE, TMEM200C, MRPL48, SLC1A1, SNAI1, SGSM2, TRMT5, GRIK3, SLC25A27, EWSR1, POLR3D, CRAT, SPOCK2, GLOD4, NOL9, KANK2, ACADSB, PISD, ZNF354C, NNAT, TBC1D14, PPFIA1, CLCN2, IRF2BPL, MCCC2, CDKN2D, STAT2, BMP7, SGPL1, PPP1R7, MARCHF4, MRPS17, ILKAP, APOBR, NUP88, LCN9, TPPP, SSH3, DMRTA1, EXOSC8, CORO2B, LARGE1, TTF2, H4C5, LDAF1, CFAP46, CACFD1, ALG1, BATF3, CDH8, FXYD6, TUBA1A, ATP1A1, ANKRD13D, PIEZO2, LYRM4, DTYMK, FASTKD3, ARL6IP6, ACTN2, MST1, SLC2A4RG, AGPAT1, WDR45B, LAP3, BOP1, TUBB4A, RTN2, TRUB2, PC, TTBK1, IRF2, TARDBP, SLC45A3, CNTNAP5, MEX3D, CYB5R3, GCDH, HTRA1, SUPT20H, ZNF827, PGPEP1, CLPTM1L, SPATS2, NTM, TMEM63C, PAK6, CERK, MRPL45, FHAD1, RNF19B, PCDHA6, UBIAD1, TTC24, MEIS3, CABIN1, MLC1, SAMD12, GPR68, HR, LGI2, GRIN2A, ZNF584, FAM131A, BRINP2, MIEF1, MRM3, TIAM2, ZNF727, ZFAND3, SBF2, HAUS6, HSPB6, SEZ6L2, PLD3, EVL, RAB11B, HEATR5B, GAP43, MRM2, DYNLL1, DAD1, PTK2B, CDH23, ATOX1, TIMM22, FAM162B, PPP1R37, PLEKHG2, NLGN2, CLASRP, CRHR1, LOXHD1, NPTN, SCN8A, ZKSCAN8, C2CD2L, SOWAHC, SLBP, TGFB3, TMEM14A, MTMR10, SPATA2L, CACNA2D3, SPINT2, CUL4A, DNM3, IMMT, PKNOX2, LHFPL5, WDR62, TNNI1, SURF1, DNAAF1, SMDT1, RPGRIP1L, RPS6KB2, TRIM11, SWSAP1, LZTS1, CASKIN1, UBASH3B, ARHGEF7, AKAP6, EPC1, ZFPL1, PKN3, IFT22, PRR3, DCC, CEP68, CFAP53, TTYH2, ACVRL1, ADCY9, TMEM38A, TRMT6, TTC3, TRAPPC2L, ROR1, STUB1, PEX11A, CPSF3, PTGFRN, TGFBRAP1, SLC9D1, SBF1, ZSWIM4, PCDHA8, NFAM1, SUB1, CLSTN1, WDR1, HERPUD2, GSTM5, CHRAC1, RTF2, PPIL4, ACOT7, RABEP1, POLG2, CABYR, EPHB2, NDUFS7, NPTX2, IVD, GRIN3A, SCARB1, SLC39A14, ADAMTS8, UGCG, CHRM4, ERO1A, NDRG2, TIMM10, HLA-B, FAABTP, PSMC5, DMAC2L, GRPEL1, FOXC1, CHST13, TOB2, ARHGEF37, KIAA0319, PIGX, ANKS3, TPRKB, RAD23A, AFDN, GART, STK32C, NICN1, TST, TMEM255B, ZSCAN1, EHD4, KL, PSMD8, EPHA3, NFE2L2, GTPBP1, EEF1E1, CCNJL, ZHX2, ZBTB7A, CA11, APCDD1, SLC25A1, SAMD15, TK1, BOD1, TSPAN17, STON2, LRP2BP, LAPTM4A, VEZF1, TPRG1L, MRPL43, PDS5B, WBP1L, LAYN, CHST14, RPS6KL1, SCN2A, DVL3, MESP2, PTTG1, NPTX1, ARHGAP19, ADCYAP1R1, GPR61, MYADM, STARD3, RAMP1, GYPC, FYRD1, CHAF1A, PCDHAC1, SPATA33, DAB1, DISP2, KCNE2, SEPTIN7, CDON, ZNF875, RFK, KTN1, ICAM5, ENDOV, BIN3, TMSB10, CCDC175, IFT54, TMEM240, TBC1D10B, ZNF573, CDC40, RNPS1, SLC1A4, NXNL2, MEAF6, PPIB, PRICKLE2, DDR1, PPP1R11, RFXANK, VKORC1L1, PLOD1, ZFAT, TTC9B, SEC22C, TMEM80, NIBAN2, CERS6, CMAS, TMEM150A, PSMC3, LHFPL4, KCNH6, EPHA5, USP5, TTC38, STK38, HEG1, ADSL, RAP1GDS1, GPD1, FAM168B, CADPS, SLC38A7, FLI1, CFAP52, ZMYND12, PSMG1, GEMIN2, LNX1, REEP4, SSTR2, TTC7A, RAB31, CS, CTNS, HAUS1, PCDHA5, NEK3, NR2C1, PDYN, STRN4, GNA12, FMNL1, MPST, ABCG4, AP2A2, FAIM, MKRN3, ODAD2, MAPK4, UBE2E2, CHP1, SMIM5, EMC4, TIMCC, HS3ST3B1, PRDM8, EZR, PREB, PFN4, DLL1, EIF4EBP2, GUCD1, EMID1, PASK, JSRP1, SMURF2, HSPA8, SLC52A3, MEPCE, SCO2, VAC14, SLC38A1, ANKRD46, TEPSIN, ARFRP1, CLMP, ATXN3, SPTBN2, FBN3, PKNOX1, CALCOCO2, UBA3, PLEKHG1, MSRB2, RPL38, YIF1A, CDH22, ZBED3, TDP1, STX1A, TYW3, KIF12, RNF144A, IDH3A, EHD1, RAD50, KY, GPR25, NARF, GNPNAT1, CYRIA, GCSH, TECTA, SMIM17, PLPP7, MIEF2, RIC8B, PPP1R35, CGRRF1, APBA3, DES, PLXNC1, STMN4, PAK4, TFAP2D, KCNJ11, GMPS, ZNF442, PRKAR1B, PEDS1, SCAF1, SEZ6L, DENR, PTBP1, FYCO1, ITGA3, ARHGAP23, LIG4, GTF2E1, BTG2, NUDT1, SBNO2, TENM4, CYP46A1, RAI1, FKBP5, FRMD4B, STIMATE, CELF2, DLX5, AP2A1, BANF1, VAX1, NWD2, SNX25, FMO4, DUSP23, IL17RD, TOMM7, RPS16, ADAMTS16, TUBA1C, DRC2, LRRC20, SFRP5, STAT5B, CARM1, ERV3-1, ADI1, HIVEP3, GLMN, SWAP70, PFN1, CRTAC1, PTCD1, ZNF816, EFTUD2, CACNA1H, NCSTN, ZNF497, ABRACL, DKK3, SNRNP70, CNKSR3, RAB1B, TATDN1, RIDA, TXNDC11, RASIP1, PPTC7, DLGAP2, RNF43, GPR19, PSMG2, DNAJC16, KATNA1, ARRB1, LASP1, IRAK3, ZNF518B, SMO, TUBB3, ENTR1, PHYHD1, HIGD2A, BTG1, GNAZ, PTMA, EN2, POGZ, POLR3A, RASGRF2, COIL, TWIST2, BTN2A1, ATG9A, MAP3K10, DENND5B, SLC45A4, PPP1R14C, ARG2, TCF25, TRABD, TUT4, PGAM1, ODC1, ANKRD42, NBEA, ANAPC16, AANAT, NAP1L4, HYCC1, COMT, ALPK1, EME2, SLC25A25, UPF2, TINAGL1, ALKBH5, NCBP1, CCDC121, BCL9, HNRNPF, MTOR, VSTM5, AMIGO1, CNIH2, TMEM223, TFIP11, LCN8, ARL4C, ADCY6, IRF1, MIIP, MYO5A, BRF2, WFS1, GOLGA7B, CDCA5, GCKR, TUBA4A, PARP11, SMTNL2, GTF3C5, RNF187, SRP9, SLC7A6, TRMT13, NEIL2, INCENP, BMAL2, SEC61A1, ABCA2, PPP5C, CEP43, TP53I11, DDX39B, ABHD15, GNL1, KIAA0753, PMP2, CYTH2, ADAM15, HES6, SMOC1, SYPL2, PLA2G15, NFATC2, GABPB2, MFAP4, SLC25A46, TMPRSS5, OPCML, GSTM2, SLC30A1, UBN1, SPAG8, PERP, NTPCR, ZNF28, MFNG, LRRC53, PACSIN1, APOE, KIFC2, UTP4, ZNF223, KCTD17, KCMF1, RUSC2, SNAP23, RPS9, FBXL16, RHOG, MAPRE1, NOP2, SLCO4A1, RPL12, BBOF1, IWS1, OTUD3, ZHX3, ZFYVE21, SLC12A5, KAZN, PFKFB2, RANBP6, EIF4H, RSPH3, CRY1, EIF4E1B, GNB4, KLF3, NFYC, LRRC47, ACADVL, ITGB8, CCT6B, CRAMP1, TMEM219, LRRC8A, MCMBP, S100A13, RRAGA, PLAAT4, TBC1D17, PSMD2, DUSP28, RAB37, CD82, SH3PXD2B, ATF7, DCDC2, KCTD16, RAB35, EIF2B3, CPT1C, TUB, SLC29A1, KCTD5, GLI4, DNAAF5, YARS1, FBXL19, SCN2B, MBTPS1, RIMS1, UBXN2A, VRK1, GET3, HNRNPU, RPS14, PNMA1, ACTR2, DLGAP3, GDPGP1, QTGAL, GPR3, PIK3IP1, FZD9, PPP1CA, ZNF232, NAP1L5, ATP8A2, NEURL1, RPS6KA4, FAM135A, LDLRAD3, MDH1B, INAFM1, NPAS4, UBE2L6, STX1B, SFTPA1, WAPL, RPS23, RPL32, DOCK5, TIE1, ZNF174, SYCE2, EXOSC3, PROKR2, PLK2, LMO2, FHOD3, WDR24, PCDHAC2, TRPC1, ATCAY, HRH2, PDZD7, BST1, SLC38A6, RAB20, DDX20, MINDY1, TSC1, SORL1, PRKAA2, PHLPP2, NFIA, SSBP2, WASF1, ZNF266, PNOC, ZDHHC16, PLCH1, CNTROB, ANXA6, ZNF597, STRIP2, RBM42, FRAS1, EVC, ADCY5, HTRA2, CNGA4, CD72, AKT2, RPS29, EBF4, FBXW7, ZNF613, RNF6, PSMB8, CAPZB, CDK5R1, EIF2B4, CRYGN, SLC7A5, SF3B1, MDM4, DPY19L3, NECTIN1, ADARB1, FBXO42, OSBPL1A, TRIM28, PCSK1, FRRS1L, SUMO1, ZNF581, MORN3, SUCLG2, BABAM2, ACE, GLRX2, RAC3, HOOK2, AP2S1, CCDC136, DONSON, AGTR1, TM2D2, CTNND1, TMEM161A, UBOX5, SLC7A11, NEK8, CHD4, PRIMPOL, ASF1B, QPCT, DPY19L1, PANK4, TRMT1, IQSEC1, ARL15, ACKR3, LNP1, MARK3, MAP1S, POLDIP3, PRP4K, EXO5, TF, IKBKB, TSSK6, PDAP1, WDR38, HLA-DMB, CNDP2, COTL1, PCDHA4, FAS, TMEM74, AARD, CRELD1, TIPE1, FASTKD2, ST8SIA2, TOMM20, NEURL4, ZNF83, ADAM23, AGTRAP, ZNF324B, HAGH, SPIRE2, BRAT1, ICA1L, SLC18B1, GTF3C6, CPLANE2, CHAC1, CCPG1, SEC13, PRRC2B, PHYHIP, THOC7, UTP6, DCP2, H2AC25, TUBA8, CDYL2, LIN7B, TGM3, KBTBD11, TRAF3, QSOX1, LCN15, NIPSNAP1, NT5DC3, GPR75, RNF182, CLCN6, SERPINB1, SANBR, HMG20B, KCNAB2, ZNF454, SNX29, RAP1B, PRELP, TMEM50B, KCNA2, RBX1, WDR54, LRRC32, KRT80, NOC3L, SERAC1, CRB2, SLC45A1, MSX1, ZNF707, FNBP1, PITPNB, EML5, COL4A2, KHDRBS3, TRAPPC4, NDUFA11, FREM3, AP1AR, POU2F1, TCP11L1, RRP8, CHRNB2, TMED10, H2BC18, PLXNB2, AQP4, ATP23, LRG1, PDE2A, MGST2, EFHD1, SLC37A3, ADM, ANKMY2, ATP6V0A1, MYH9, CRPPA, RIF1, ARL6IP5, RBM18, TLL1, CBS, GMNN, DDX25, RNF168, HHAT, DACT3, RNF157, COXFA4, ITGB1, SLC35E2B, RERG, POLR2J, BLTP3A, FASN, FBXO44, FAM110B, SLC7A8, TTYH1, PLIN3, VASP, YBX2, DNAJC28, SMARCE1, MAP3K21, PHKG1, ADAMTS1, MPPE1, RYR2, TLL2, SAXO2, MBD1, UNC5A, FSIP1, DNAJB14, MIDN, JPH4, CDKN3, DYM, ZNF547, NKD1, MYH10, CCND3, MGAT4A, SIM2, CAPRIN2, TBL2, ZBTB4, MED30, MTCH1, OAT, EIF4EBP1, TRIM26, MOB1A, TMEFF2, PLCD4, PPP1R13L, PBXIP1, ZFP36, PSMB7, TCF7, CHGA, STOML1, IFNGR1, PENK, PPFIA4, ZNFX1, NT5C1A, LMAN1, COMMD7, DAZAP1, FOLR1, DERL2, GJB2, SEC61A2, ULBP3, SLC12A1, USP47, LACTB2, DVL2, ENTREP1, PCDHA1, PIP4K2C, TMEM183A, UBE2V1, TP53INP1, SAFB2, ARHGAP26, ANKRD10, HEATR5A, ZNF548, TMEM214, DCAF11, CACNG3, RGS8, NOL8, PYROXD2, STK25, GLYR1, TVP23A, HIF3A, UNC5B, SELENOK, TTC1, SAMD4B, G6PC3, ELMOD1, DAW1, TPT1, GRB2, PCGF1, DNAL1, TNS3, SYCE3, KLHL14, CARHSP1, TMEM92, GLUL, STRBP, TMEM181, ELOA, DNM1L, ATG7, LPO, C8G, ATP5F1A, RUSC1, ZNF823, IDH2, MFN2, SEC61G, DLX6, GNB1, CAPN14, FAM53C, RMND5B, SPG11, MMP24, CHRNA4, KRTAP5-10, ORC5, NTSR1, SAMD4A, RUNDC3B, ZBTB37, TRIP4, EID3, ANKRD7, CCDC92, NINJ1, PSME3, CEP126, ALDH1A2, H2AC18, HSD17B14, CIAO3, LY6E, HES1, RPUSD2, SCFD2, PCM1, ACSS1, SDAD1, ECH1, CCND2, KHK, CHST3, TMPPE, WNT7B, TOMM22, PCDHGA11, EFCAB11, PRUNE1, SESTD1, ZC3HAV1, XRRA1, TALDO1, LRRC73, CNEP1R1, EIPR1, KLHL25, ZNF346, TMEM9B, BLZF1, ZFAND4, UVSSA, ATP9A, KIAA1549, RNF44, NECTIN3, PRCC, NSD3, CIAO2B, TCFL5, H1-2, EID2, ACTR5, RAE1, ACTB, CDC42EP1, ZNF229, MAPRE2, CSTB, LBH, CPAP, ULK1, ANKRD33B, CAMK2N2, CAMKV, GLUD1, ZCCHC8, FARSA, TEX22, TRPM6, CAMK2N1, TPM2, PPP4R1, NOVA2, UIMC1, EIF5, CCSER1, MAPK1, MT3, LRWD1, KMT5B, RASAL2, U2AF1, NAIF1, MIF4GD, TSR1, ADD2, FZR1, PROSER2, FSTL1, SLC35B1, STAT3, ULBP2, NME9, CANX, LEF1, NALF1, XPO7, GFAP, RAB1A, HEMK2, LUZP2, PCNA, ZFR2, CRISPLD2, GNA13, SIRPA, TMEM170B, MAPK9, ZNF30, C1QTNF6, PNPT1, GPR179, EFNA1, VWA5B2, NFKB1, SOCS4, PSMC6, MASTL, NANS, BACE1, E2F3, KIAA1217, XRCC3, TGIF2, PRC1, CORT, ABHD4, PPFIBP2, ZNF250, CYSTM1, HMCES, EEF2, PIANP, MAN1C1, EMP3, ARL10, TEX14, PAFAH2, KAT2A, DYNC1H1, MRPL44, FOLR3, NOD1, RPS6KC1, DNAJC12, FUZ, JUP, NFATC4, PTP4A3, BHLHE22, BRSK2, DENND5A, ATL3, DCTN5, SNX18, ACACA, FAM117A, PBX2, CDC42EP4, RBL1, TMOD1, ZNF462, KIFBP, DTNB, SRD5A3, CHRNE, ETFB, MYO9B, COX10, CYP27C1, SKA2, NIPA2, FZD10, TRABD2A, CORO1B, ARFIP1, COPS9, BMPR1A, RALGPS1, SLC2A1, TCF19, APEH, ATP13A2, TUT1, SIRPB1, VPS28, GLI3, POLE3, TMEM216, TICRR, CHRDL2, RIPK1, TRPM4, MAGEF1, ENAH, CRTC3, PYGL, NT5C2, DDX5, ARHGEF28, RBM23, MAP3K12, ATXN10, SQSTM1, ZNF684, HMBOX1, OLFM1, MYB, IGFBP5, POLR2D, CFAP251, RBM17, DLL4, RO60, MEIS1, GPR37L1, NPPC, VARS1, FAM20B, ROBO4, RAB3A, LIMA1, CCDC34, SEC14L1, ELK4, CDS2, NCS1, LIF, CBLN1, NME7, ANKRD34C, TOM1, TAMM41, GSE1, PPP6R1, MRPL23, GATAD2A, ANO7, UCN, SF3B4, TRIOBP, SNCB, NECAB1, PAFAH1B2, ACTN1, SATB2, MEA1, LRRN3, RASSF2, PHF12, ANK2, SLC6A5, NPR1, ZNF480, MRGPRF, SLC25A11, SH3BGR, ALDH9A1, PTGES3L, YIPF3, RAB11FIP3, ITFG2, EGR1, MSL1, ADPRM, SYT14, ORMDL3, FBXL5, RC3H1, PRELID3A, SLC39A1, NUMBL, MED31, MARCKSL1, PRRX1, NR1H3, TAF4, LYSMD2, GARRE1, GEM, TLCD5, MAFF, PRKCG, PIK3CB, TSPAN4, ITGAV, SOX13, RBPMS2, REXO2, ATP5PD, DNAAF11, ZBTB22, ZNF44, MAD2L1BP, TM7SF3, ZNF264, PCDHGB3, ARID4A, ZNF804A, ZNF236, LDHD, CCR6, DPAGT1, METAP2, VPS18, SLC25A17, PARP12, VSTM4, KBTBD8, PAQR3, SYT5, DIAPH1, SEPHS1, MAP1A, MLIP, HERC1, PARP3, PHF10, DHCR24

Column: pgen.1009427.s011.xlsx-Adrenal_Gland-TF
Caption: SNP-TF-Gene interaction triplets in each tissue.(XLSX)  Click here for additional data file
Genes (9): RUNX3, ATF7, GLIS3, AHR, ARNT, FOXJ2, GATA6, IKZF1, GTF2A1

Column: pgen.1009427.s011.xlsx-Adrenal_Gland-Gene
Caption: SNP-TF-Gene interaction triplets in each tissue.(XLSX)  Click here for additional data file
Genes (15): RIOK2, CRHR1, RASAL2, RSPH9, ZC3H3, LRRC25, HELLS, ACSL1, COMMD2, TGM3, TLCD5, LAMA4, RPS6KC1, ZNF829, SAMD9L

Column: pgen.1009427.s011.xlsx-Lung-TF
Caption: SNP-TF-Gene interaction triplets in each tissue.(XLSX)  Click here for additional data file
Genes (191): NR3C1, PPARD, SOX4, NKX2-1, NR1H3, CREM, SP2, EPAS1, MEIS3, MXD3, PRRX1, NFYA, FOXJ2, FOSL2, JUNB, FOXA3, NR2F2, HES1, NFKB2, MAF, SIX4, SOX9, REST, IRF3, SREBF2, ATF5, IRX2, POU5F1, SOX8, HBP1, HSF1, ELK4, BCL6, NFATC3, HSF2, TCF3, IRX6, FLI1, FOXA1, ZFP42, BACH2, CEBPB, BRCA1, RARB, SOX13, RARG, GTF2A2, FOXM1, NR2F1, LEF1, CNOT3, ATF7, E2F4, FOXA2, CTCF, STAT5A, PBX3, ZNF219, ATF4, E2F1, MXI1, FOXO3, GTF2I, VDR, RXRB, HOXB4, TGIF2, CBFB, ZBTB16, STAT4, FOXC1, EBF1, ATF2, RFX3, RUNX3, ZNF143, IKZF2, ESR1, FOXO4, TCF12, TBX15, PARP1, IRF7, NHLH1, KLF12, NR2C2, NR5A2, MEIS1, NFATC1, USF1, EGR2, MECOM, FOXF1, JUN, REL, GFI1, POU3F1, NFIA, XBP1, GLI1, POU2F1, MZF1, MITF, HMBOX1, PBX2, POU6F1, MTF1, AR, TP53, ELF2, ETV6, PPARA, IKZF1, ZNF148, HOXD3, NFYC, TFCP2L1, ETS2, GATA3, CDC5L, ETS1, HIC1, SPI1, ETV7, MSX1, ESR2, TRIM28, HIF1A, POU2F3, MAFB, TBX18, STAT5B, DMRTA1, TFEB, RORA, TFCP2, FOXN1, RARA, ARNT, EP300, E2F6, CEBPA, CREB1, ZNF217, MAFK, RUNX2, MAX, NFYB, MECP2, FOSB, ZEB1, ELK3, EOMES, PBX1, ELF4, ARID5B, DLX5, NR1H4, HOXA4, BHLHE40, RXRA, SP3, ERG, AIRE, TBX5, PRDM1, STAT2, FOXO1, LHX4, NFIB, TFAP2C, RXRG, DMRT2, RELA, TFE3, NFATC4, GLIS3, ELF1, MYBL2, RFXANK, IRF2, MEIS2, SREBF1, NFIL3, E2F2, BRF1, GLIS1, E2F7, MEF2A, DLX4, PAX8

Column: pgen.1009427.s011.xlsx-Lung-Gene
Caption: SNP-TF-Gene interaction triplets in each tissue.(XLSX)  Click here for additional data file
Genes (402): PRDX5, HCN2, KLHL35, BRPF3, TRIM26, GPR35, ACY3, FAM181B, ANKRD18A, GRAMD4, LGR6, BAG3, EMC9, ELFN2, FADS3, ENPEP, CSNK1G2, RAB7A, FBXL13, UAP1L1, RPS26, BID, SNRNP25, CLPTM1, ASB6, PYROXD1, F2RL1, EFHD1, WRNIP1, PNN, DIS3L, COG4, DAP, CRLS1, ZNF114, N4BP3, PCP4L1, SLX4, RRP7A, CC2D1B, LRRC4, HMCN2, BRAT1, ENO3, YWHAQ, FOXC1, H2AC12, TSHZ1, MOCS3, FUBP3, POLR1F, BCL6, INTS11, LPCAT1, BOK, NOTCH2, MDFI, HDAC7, RFC3, LAMP1, RBFA, MEAK7, PRDM6, UBE2O, IMPACT, LRP1B, GARNL3, TRMT44, TFCP2, SCLY, GATD1, FNDC3A, TMEM9, TFB1M, KCNG1, UQCC2, PTPRU, PAPOLG, THNSL1, S100A13, WRN, HS3ST3B1, MPZL2, DHRS4L2, WASHC5, ASIC3, NADSYN1, BCL2L12, PIGU, MTHFS, NRIP2, SNRNP27, FIGNL1, ZNF628, MISP, TSHZ3, NEURL2, SOX4, KMT2A, TP53, TXNL1, NNT, EIF2B5, BAX, ZNF14, RAB11FIP3, TNK1, COX4I2, ABTB2, CDC45, SEMA5B, SLC25A35, NOS3, LHCGR, ZDHHC7, KANK2, NEURL1B, ING5, MAP2K3, SEMA7A, WNT4, AFG1L, MLLT6, COPB1, APOA5, SLC4A11, POP5, ZSCAN31, OTOF, GNAO1, GALNT9, CASC3, CD8A, SCG2, SLC38A12, APOL1, MEP1B, L3MBTL4, HS1BP3, PCDHAC1, DEXI, ADPRM, RXRG, C2CD2L, FBP2, SLC39A3, H2BC17, CEMIP2, ANKRD24, EFHD2, FZD5, PDE8B, KASH5, APOBEC3B, SLC5A5, DLX4, PEX5, RPS6KA4, CARMIL1, COX6B1, CENPA, PIGZ, SF3A3, PTK2, ZSCAN23, TEAD2, RPS27L, NUP133, DEPTOR, PPP1R13B, RIGI, MORN2, EIF2AK4, ZNF34, CTNNBL1, FGD6, PFDN6, RFXAP, ANKRD11, ZNF85, ADAMTS12, CPTP, RNF220, NMU, BIRC2, CITED2, VARS1, CFAP52, MRPL14, NSUN4, ZNF584, KCNMB1, ZZEF1, COQ9, ERI1, GNPAT, ZBTB6, SKIC8, UGCG, DGAT1, NMNAT2, API5, NFATC2, MAST3, ZNF829, SSBP3, ME3, BLOC1S2, XKR9, KIAA1549, SLC6A6, STX6, HGSNAT, TVP23A, EIF3I, STX4, RNF151, ZC3H10, GP9, TMEM87B, MSX1, HLA-DPB1, PHC1, GAS7, ADRB2, PRPF4, MAPK8IP3, LRRC4B, ACSL6, MYO9B, ADGRL2, ARPC2, SHKBP1, FBH1, SPEN, TNFSF8, HERPUD1, TYROBP, MBOAT2, SYNJ1, MICALL1, PROK2, PDK4, PYGM, ZSWIM7, EIF2A, GON4L, KIAA0753, CDK11A, CCDC77, NSUN2, IL2, HNF1B, ANGPTL5, RARA, CAPN12, ODC1, PRKAA2, SLC9A3, IFITM1, PENK, NUDCD3, ADAMTSL5, ANAPC15, SH3TC2, TMEM200C, HMOX1, COPA, GRK2, KHK, MTMR9, YBX3, ZNF444, RHOF, BOP1, ARHGEF19, AKT3, TATDN1, CHAC2, CAP1, PCGF2, PRRG4, UGT2B7, NUDT9, UCHL5, B3GALT4, NPRL3, FAM184A, BPTF, UPF1, TMED1, NCAPD2, NDUFA6, COL4A2, STOML1, FLYWCH1, LRRC3B, RASGRF1, RAB4B, TSEN54, P2RX5, RHOBTB2, MMP10, TACC1, YME1L1, EMC7, CFAP58, KCNAB1, MDGA1, SCRIB, EGFR, MAVS, NFU1, SRP68, TWSG1, RPL18A, STX18, ADIRF, PRRT1, FOS, DOK6, ULK1, ARSB, MECOM, MUSTN1, PCNX4, PTGER2, CELF5, KCTD16, CHRNE, ZBTB40, COL27A1, SH2D3A, CCDC127, DTX3, MBD3, LRFN3, RWDD4, TYW1, SNX25, EIF4E2, ANKLE1, FBXW8, NDUFS8, PTGR2, RALBP1, IPO11, BAIAP3, PLEKHD1, AIFM2, COPS3, TRIM4, PGGHG, MYH10, EFCAB12, MSH5, MAP2K6, PYCR3, NFE2L2, AK4, PRR11, KNOP1, MARS2, EVL, NBL1, PRKCI, YTHDC2, ARVCF, EVC, HLA-DRB1, EFCAB7, FXYD7, FAM193A, CMKLR1, ZMYND15, SERPINF2, ZNF19, CSGALNACT2, TIMM22, PPP2R5E, ZNF678, DHFR, SIN3A, SUMO3, SAR1B, PTPA, CPLX3, KRTAP5-10, TMEM220, GNG5, RFT1, RBM24, HNRNPAB, CEP126, SRR, PASK, TUB, ABHD11, RPS6KB2, QTMAN, DMAC2L, LUM

Column: pgen.1009427.s011.xlsx-Esophagus_-_Muscularis-TF
Caption: SNP-TF-Gene interaction triplets in each tissue.(XLSX)  Click here for additional data file
Genes (42): HSF1, PKNOX1, FOXO4, ZNF350, USF2, MAF, MEF2D, ETV4, TAL1, ZBTB33, VSX1, NFE2L2, ELK3, PBX3, TFDP1, STAT6, PPARA, CTCF, ATF2, YY1, NFATC2, SP1, E2F3, MXI1, TCF12, RXRB, MXD3, GLI2, XBP1, FOSL2, SOX15, MTF1, AHR, NFE2L1, TCF7, CNOT3, BCL6, IRF3, E4F1, RXRG, BACH1, HBP1

Column: pgen.1009427.s011.xlsx-Esophagus_-_Muscularis-Gene
Caption: SNP-TF-Gene interaction triplets in each tissue.(XLSX)  Click here for additional data file
Genes (134): SULT2B1, LYSMD4, MAFG, CRISPLD2, USP37, SANBR, MON1B, KRT7, KCNJ11, SPEG, LMNA, GALM, MLLT6, MATN4, PWP2, MAP2K2, GBGT1, ZXDC, S1PR4, CINP, PRPSAP1, ARHGEF12, HLCS, RHBDF2, BEND6, SRRT, DPEP1, ACCS, UBN1, ZNF791, ST6GALNAC2, TM2D3, NSUN2, FANCA, EIF5, RGS12, CEP112, CSDE1, ZNF652, KLF16, SFXN4, GYPC, ASB13, QRICH1, FKBP1B, PTPN1, TMEM231, SEC14L1, KMT2A, DHRS4, FSD1L, SOCS5, PRMT5, ITGB3, FIBP, MELK, TOMM5, PCBP2, NELFE, CUX1, OXLD1, HPCAL1, AKAP8L, ATAT1, CSNK1G1, UBL3, ITPKB, HES4, ZNF530, SELENOW, SGSM3, RFC1, USP36, SPIRE1, GAS1, NFAM1, POLR2F, RGS14, CCDC102A, UTP4, APTX, LYNX1, ZNF547, NAA35, EIF1, HECTD2, ZNF678, LATS2, TRIM65, ZNF7, CD300LG, MALT1, FBXO45, CIITA, TRAF2, TIMP4, PTDSS2, PRRC2C, DIRAS1, DLGAP5, NCS1, ZNF570, SFMBT1, QTGAL, BAG5, ZPR1, TLCD2, DGKQ, TRMT1L, TOR1B, ZNF699, BTBD6, VWA2, SRR, STK35, CIRBP, DIS3L, KCTD14, MOCS2, RPL27, ELL2, NOTCH3, TEPSIN, XPNPEP3, RNPEP, CABYR, TFF3, PNPLA7, ZNF266, DYNC1H1, CORO7, EEF2, AFMID, IGF1R

Column: pgen.1009427.s011.xlsx-Esophagus_-_Mucosa-TF
Caption: SNP-TF-Gene interaction triplets in each tissue.(XLSX)  Click here for additional data file
Genes (84): TBX18, IRF3, RARA, TFEB, TFDP1, PBX2, IRF5, ZEB1, GATA3, HAND2, ATF2, RARG, MAX, MEIS2, HIF1A, CTCF, NR2C2, EBF1, EHF, RBPJ, TAL1, ELF2, HOXB3, NFIB, STAT5A, RUNX3, STAT2, NFIA, ATF4, NR3C1, STAT5B, TFE3, TCF3, FOXN1, NFYA, MTF1, STAT3, REL, NR2F2, EP300, FOXP3, ELF1, TBX5, GABPB1, PAX5, IRF8, HMBOX1, E2F4, NR1H3, TFAP2A, FOXA1, ZNF423, CEBPA, CBFB, DEAF1, ELK1, USF1, MXD4, FOXF1, GTF2I, PRDM1, PPARA, XBP1, AHR, AHRR, SP3, NR2F1, TFCP2, E2F5, RORA, FOSL1, MEIS1, MYC, ZNF143, TCF4, ATF7, HIC1, RFX1, HSF1, PITX1, CEBPD, HES1, MEF2A, AR

Column: pgen.1009427.s011.xlsx-Esophagus_-_Mucosa-Gene
Caption: SNP-TF-Gene interaction triplets in each tissue.(XLSX)  Click here for additional data file
Genes (134): MCM10, CDK20, ORC3, MYO5B, TINF2, GEMIN7, ULBP2, PICALM, PINLYP, PCMT1, PGM2L1, TSFM, AAAS, DIRAS1, FRRS1, GDPD3, FXN, NOS1AP, GPR183, ELOA, PCSK4, CDKN1A, ALKBH5, ALG2, MAP3K13, RNF115, RIC8A, IKZF1, LDLRAP1, PRR3, HIVEP3, NACC2, NAP1L4, LIF, LENG1, DENND2B, ANGPT1, TMEM102, MON2, CLGN, AK7, GUK1, PAF1, CYP2C18, ZNF320, DHTKD1, LRRC4, METTL27, MRPL58, TRIM26, PDE4C, TMEM50A, NCOA5, PAK6, ZNF425, SURF1, DHCR24, GNG7, MRPS17, RIPOR1, SLC2A8, SLC35E2B, GALNT6, POLM, ATMIN, MIEF2, DNTTIP2, ZSCAN5A, PPP1R26, SLC12A9, MIOX, MTG1, ZNF606, PCMTD2, PDXK, CDCA7L, AKIP1, ZZEF1, RIPK4, ZNF213, ZNF688, ERLEC1, PRKD2, DEAF1, HSPA1B, PALM2AKAP2, UQCRQ, ANKRD11, PTP4A2, PPP1R14B, SFTA2, PABPC1L, IAH1, CEBPB, POLE3, TMEM205, DDA1, CCDC174, TMEM138, PLD3, SNX19, ING4, ELANE, HOOK2, CRK, SERPINB6, RAB7A, RPL8, MICU3, GSTM2, TPCN2, FLVCR2, PRPF8, HMG20B, UNK, HDAC3, SNX22, HSD17B14, SERPINA1, ZNF625, VPS8, RBM15, CTSH, RNF157, MOGS, PKN1, TET1, GANAB, KRT15, HNRNPR, ZNF530, OGFOD3, MIDN, MT1B
